Paper: PMC7940623 (part 1 of 2)
Gene lists read by software from the paper's tables and supplementary files (Rummagene). Names were converted to human gene symbols, whatever the organism studied; row order is not kept.

Column: 41467_2021_21725_MOESM11_ESM.xlsx-Extended_data_table_9_regulons-ATF3
Caption: for example, the known fate determining regulons driven by SHOX2, RUNX1, and FOXP2 in mouse**9**  Supplementary Data 9
Genes (10): MSANTD1, ATF3, TBC1D25, JUN, ZBTB11, APOLD1, DUSP14, RACGAP1, EGR4, FOS

Column: 41467_2021_21725_MOESM11_ESM.xlsx-Extended_data_table_9_regulons-DRGX
Caption: for example, the known fate determining regulons driven by SHOX2, RUNX1, and FOXP2 in mouse**9**  Supplementary Data 9
Genes (8): ATXN7L1, VWA5A, L3MBTL3, NIPBL, SESN3, ERICH3, ARID5A, DRGX

Column: 41467_2021_21725_MOESM11_ESM.xlsx-Extended_data_table_9_regulons-E2F1
Caption: for example, the known fate determining regulons driven by SHOX2, RUNX1, and FOXP2 in mouse**9**  Supplementary Data 9
Genes (13): PRSS23, ZCCHC4, SEL1L3, RPS6KA2, SCRN2, CNNM2, FURIN, OSBPL7, LIMS2, MAST2, E2F1, AMPH, PCGF2

Column: 41467_2021_21725_MOESM11_ESM.xlsx-Extended_data_table_9_regulons-ESRRA
Caption: for example, the known fate determining regulons driven by SHOX2, RUNX1, and FOXP2 in mouse**9**  Supplementary Data 9
Genes (17): SALL2, ZFR2, SHOX2, HCN2, MMACHC, CORO6, SPTB, SEC14L2, PLS1, SHANK1, ESRRA, ANO1, LHFPL1, ATP8A2, YPEL2, CDK6, GRM4

Column: 41467_2021_21725_MOESM11_ESM.xlsx-Extended_data_table_9_regulons-FOS
Caption: for example, the known fate determining regulons driven by SHOX2, RUNX1, and FOXP2 in mouse**9**  Supplementary Data 9
Genes (26): IDH2, ZFP36, NPAS4, SLC35E4, SEMA3B, RGCC, PPP1R14C, NDRG1, JUNB, ABHD4, SOCS6, CSRNP1, RAB5A, CALD1, CDC42EP3, GSN, FOSB, TOR1AIP1, PDLIM4, COL16A1, DUSP1, PRSS35, VIM, NINL, SERTAD1, COL5A3

Column: 41467_2021_21725_MOESM11_ESM.xlsx-Extended_data_table_9_regulons-FOXN3
Caption: for example, the known fate determining regulons driven by SHOX2, RUNX1, and FOXP2 in mouse**9**  Supplementary Data 9
Genes (5): SETBP1, SYNPO2, RNF141, CELF3, SOX12

Column: 41467_2021_21725_MOESM11_ESM.xlsx-Extended_data_table_9_regulons-HOXB5
Caption: for example, the known fate determining regulons driven by SHOX2, RUNX1, and FOXP2 in mouse**9**  Supplementary Data 9
Genes (15): SLC46A1, PAX2, DUSP6, PDE11A, KCNAB1, HOXB2, ST8SIA3, RUNX2, KCNIP1, SPOCK3, PDE7A, LYPD6B, HOXB5, TM7SF2, KCNMA1

Column: 41467_2021_21725_MOESM11_ESM.xlsx-Extended_data_table_9_regulons-HOXB8
Caption: for example, the known fate determining regulons driven by SHOX2, RUNX1, and FOXP2 in mouse**9**  Supplementary Data 9
Genes (19): HOXB7, RBMS2, SLCO5A1, MAF, DCLK2, KAZALD1, CAMKK1, VWC2, HOXB8, IGFBP3, SORCS3, UNC5C, TBX2, SCRT1, LYPD6, NPAS4, KCNQ4, DLG2, SHANK1

Column: 41467_2021_21725_MOESM11_ESM.xlsx-Extended_data_table_9_regulons-JUN
Caption: for example, the known fate determining regulons driven by SHOX2, RUNX1, and FOXP2 in mouse**9**  Supplementary Data 9
Genes (32): FOSB, CADM4, SLC10A6, NDP, SEMA3B, ABHD4, OBSCN, SERTAD1, PPP1R14C, JUNB, CTNNAL1, PTN, LRRC20, SH3PXD2B, DUSP1, SLC2A1, LARP6, CHRNA6, GSN, GADD45B, NOTCH1, YJU2B, RAB40B, ZFP36, ATF3, PTAFR, KIAA1217, TTC39A, ILDR2, VIM, KCNN4, ST3GAL4

Column: 41467_2021_21725_MOESM11_ESM.xlsx-Extended_data_table_9_regulons-JUNB
Caption: for example, the known fate determining regulons driven by SHOX2, RUNX1, and FOXP2 in mouse**9**  Supplementary Data 9
Genes (44): RGCC, ABHD4, FOSB, EVA1B, ZFP36, DENND2A, NDRG1, COL1A1, METRNL, CTNNAL1, RAMP2, SPARC, PDLIM4, CSRNP1, COL16A1, INSC, IRF1, METRN, JUNB, OAF, GSN, KCNN4, PTPN13, PRSS35, SEMA3B, SDC2, CALD1, CADM4, IDH2, SYNJ2, VIM, PPP1R14C, IGFBP4, NR4A2, DUSP1, GAS7, LAMC1, ATF3, NOTCH1, FBLN2, SLC2A1, SERTAD1, TPP1, DMD

Column: 41467_2021_21725_MOESM11_ESM.xlsx-Extended_data_table_9_regulons-MAZ
Caption: for example, the known fate determining regulons driven by SHOX2, RUNX1, and FOXP2 in mouse**9**  Supplementary Data 9
Genes (17): INAFM1, ZNF205, PLEKHH3, RALGAPA2, MAZ, PLTP, GNB3, SOX10, KAT2B, PRR12, SLC8A2, SHD, SMUG1, KREMEN1, C2CD2L, EML3, ASXL1

Column: 41467_2021_21725_MOESM11_ESM.xlsx-Extended_data_table_9_regulons-NFIC
Caption: for example, the known fate determining regulons driven by SHOX2, RUNX1, and FOXP2 in mouse**9**  Supplementary Data 9
Genes (79): MAPK8IP1, NAPEPLD, CNNM3, SLC6A17, C2CD2, ADAM11, SCN1B, GBF1, ZNRF1, IFITM10, JUP, VSTM2L, INF2, STX1B, RASSF8, EGFL7, DLG2, FGFR1, NEK6, TBC1D24, NALF2, GPR153, AHNAK2, SCRT2, ACVR1, CABP7, STARD10, TBC1D30, ANKRD9, RASSF4, DUSP8, CACNA1A, DEXI, PDE4A, KCNIP3, KCNC3, TIMP2, MYO18A, SFRP1, NFASC, ADGRB1, AK1, OLFM1, SPEG, EFR3B, EGLN3, SRCIN1, CIC, NTM, MEGF8, ZNF652, MAP7D1, CNTN2, INPP5J, CDR2L, ABCB9, HOPX, PTPRS, CAMK2B, BACE2, RHOBTB2, AXIN2, SPOCK2, CGNL1, AGPAT3, YTHDF1, CSMD2, EPB41L1, AHCYL1, CBX6, CIT, THY1, NFIC, SYNDIG1L, ZBTB2, ABLIM1, CBFB, KAZALD1, CUEDC1

Column: 41467_2021_21725_MOESM11_ESM.xlsx-Extended_data_table_9_regulons-PBX1
Caption: for example, the known fate determining regulons driven by SHOX2, RUNX1, and FOXP2 in mouse**9**  Supplementary Data 9
Genes (13): TENM2, CCDC80, NDRG3, CNR1, CIT, SALL2, RBMS2, LINGO2, ENPP5, PBX1, MDGA1, CRTAC1, ARHGEF9

Column: 41467_2021_21725_MOESM11_ESM.xlsx-Extended_data_table_9_regulons-POU4F1
Caption: for example, the known fate determining regulons driven by SHOX2, RUNX1, and FOXP2 in mouse**9**  Supplementary Data 9
Genes (45): ZNF804A, ABLIM3, GAL3ST1, RAPH1, LMO1, CDIN1, PDE4D, AHNAK2, SETD1B, CA10, TMEM266, KIF5C, PURG, GRAMD1B, SLC1A2, STAC2, SNTB2, ABTB2, UBASH3B, LINGO1, SLC17A6, RTN4RL1, PLEKHM1, MAML2, TPBGL, OSBPL1A, LUZP1, MTMR11, NIPAL3, ISLR2, KCNB1, ZFHX3, CCDC122, ONECUT2, ARHGEF7, CDC42BPA, OLFM1, FIGN, RAP1GAP, HIVEP1, PRUNE2, PTPRO, TRIB2, HIVEP2, GFOD1

Column: 41467_2021_21725_MOESM11_ESM.xlsx-Extended_data_table_9_regulons-SCRT1
Caption: for example, the known fate determining regulons driven by SHOX2, RUNX1, and FOXP2 in mouse**9**  Supplementary Data 9
Genes (19): CORO6, KCNQ4, ADGRB2, KCNA1, SLC9A8, EPB41, GPRIN1, HOXB8, THY1, STX1B, FHOD3, CDK6, DLG2, SYT2, PACSIN3, WFS1, MYH10, SLC16A6, RIMS4

Column: 41467_2021_21725_MOESM11_ESM.xlsx-Extended_data_table_9_regulons-SOX10
Caption: for example, the known fate determining regulons driven by SHOX2, RUNX1, and FOXP2 in mouse**9**  Supplementary Data 9
Genes (5): LAMA4, TGFBR1, CMTM5, JAG1, PDPN

Column: 41467_2021_21725_MOESM11_ESM.xlsx-Extended_data_table_9_regulons-SOX2
Caption: for example, the known fate determining regulons driven by SHOX2, RUNX1, and FOXP2 in mouse**9**  Supplementary Data 9
Genes (9): JAG1, ITPR3, ITGB8, MBOAT2, ADAMTS5, TTYH1, SPARC, PLP1, SOX2

Column: 41467_2021_21725_MOESM11_ESM.xlsx-Extended_data_table_9_regulons-TBX3
Caption: for example, the known fate determining regulons driven by SHOX2, RUNX1, and FOXP2 in mouse**9**  Supplementary Data 9
Genes (14): FIGN, ABTB2, SLC6A19, KCNQ3, RXRA, TMEM72, EPB41L4B, NTRK2, PBX3, GABRA1, NR4A2, MYH14, BCL9, TBX2

Column: 41467_2021_21725_MOESM11_ESM.xlsx-Extended_data_table_9_regulons-ATF3_extended
Caption: for example, the known fate determining regulons driven by SHOX2, RUNX1, and FOXP2 in mouse**9**  Supplementary Data 9
Genes (24): BRPF1, POLR2A, ZBTB11, MSANTD1, PLCD1, TBC1D25, PTPRG, PRKAB1, ATF1, EGR4, RECQL, APOLD1, NINL, SOCS3, PIM1, FOS, PPRC1, DRP2, JUN, ATF3, OPLAH, DUSP14, DYNC2I2, RACGAP1

Column: 41467_2021_21725_MOESM11_ESM.xlsx-Extended_data_table_9_regulons-ATF5_extended
Caption: for example, the known fate determining regulons driven by SHOX2, RUNX1, and FOXP2 in mouse**9**  Supplementary Data 9
Genes (20): AGBL3, PNPLA2, ZBTB21, SLC45A3, NRIP1, ZNF618, ATF5, ZC3H6, PTBP1, RALGPS2, GNG7, POFUT1, BTG1, AP5Z1, GTPBP1, ARHGEF28, REPS1, PLEKHG3, E4F1, ZNF687

Column: 41467_2021_21725_MOESM11_ESM.xlsx-Extended_data_table_9_regulons-BCL11A_extended
Caption: for example, the known fate determining regulons driven by SHOX2, RUNX1, and FOXP2 in mouse**9**  Supplementary Data 9
Genes (13): GPSM3, ARHGEF2, BCL11B, CTBP2, SAMSN1, COL25A1, CSF1, BCL11A, PLVAP, MAP3K5, FNDC3A, TRPS1, ADCY7

Column: 41467_2021_21725_MOESM11_ESM.xlsx-Extended_data_table_9_regulons-BCL11B_extended
Caption: for example, the known fate determining regulons driven by SHOX2, RUNX1, and FOXP2 in mouse**9**  Supplementary Data 9
Genes (16): ZNF236, POU4F3, TMEM100, NFIB, LRRC4C, TSPAN18, PIP5K1B, CTTNBP2, BHLHE40, PRDM8, BCL11B, SDK1, C1QTNF1, DCLK1, PAQR8, PON2

Column: 41467_2021_21725_MOESM11_ESM.xlsx-Extended_data_table_9_regulons-DRGX_extended
Caption: for example, the known fate determining regulons driven by SHOX2, RUNX1, and FOXP2 in mouse**9**  Supplementary Data 9
Genes (15): SESN3, NIPBL, BLOC1S6, VWA5A, DOCK9, ARID5A, POC5, ATXN7L1, L3MBTL3, PGAP2, GNB3, DRGX, GRB14, THSD7A, ERICH3

Column: 41467_2021_21725_MOESM11_ESM.xlsx-Extended_data_table_9_regulons-E2F1_extended
Caption: for example, the known fate determining regulons driven by SHOX2, RUNX1, and FOXP2 in mouse**9**  Supplementary Data 9
Genes (19): CEP57L1, CNNM2, OSBPL7, CYP46A1, STRADA, LRFN4, NELL2, FURIN, MAST2, SCRN2, LIMS2, SEL1L3, E2F1, RPS6KA2, PRSS23, PSD4, ZCCHC4, PCGF2, AMPH

Column: 41467_2021_21725_MOESM11_ESM.xlsx-Extended_data_table_9_regulons-EGR1_extended
Caption: for example, the known fate determining regulons driven by SHOX2, RUNX1, and FOXP2 in mouse**9**  Supplementary Data 9
Genes (14): WRAP53, EGR1, RBM28, ZFP36, CTSK, CTDSPL2, SERPINH1, ADAMTS5, TXNIP, ADAMTS1, RGL2, PDE4B, HBEGF, FOXP4

Column: 41467_2021_21725_MOESM11_ESM.xlsx-Extended_data_table_9_regulons-EGR2_extended
Caption: for example, the known fate determining regulons driven by SHOX2, RUNX1, and FOXP2 in mouse**9**  Supplementary Data 9
Genes (55): EGR2, NR4A1, COL5A3, ANGPT2, PDLIM4, IGFBP4, COL1A1, ARC, KCNJ10, TIMP3, LAMC1, ZCCHC24, FBLN5, PLP1, SLC43A3, MATN4, SPARC, TLCD1, RCN3, NDRG1, MMD2, RGCC, OAF, PLPP3, INPP5A, CRYAB, RDH5, FKBP9, DAAM2, LAMA4, SERPINE2, PTPRZ1, PLEKHB1, EVA1B, GPM6B, CD81, FABP7, METRN, EGFL8, ATP1B2, APOE, EFEMP2, MYL9, SERPINH1, LGI4, EPAS1, FXYD1, SOX2, EDNRB, MDK, ELL, COTL1, NID1, FBLN2, PBXIP1

Column: 41467_2021_21725_MOESM11_ESM.xlsx-Extended_data_table_9_regulons-ESRRA_extended
Caption: for example, the known fate determining regulons driven by SHOX2, RUNX1, and FOXP2 in mouse**9**  Supplementary Data 9
Genes (23): ANO1, KLHL26, ZFR2, ATP8A2, SHOX2, MMACHC, GRM4, INPPL1, SALL2, SPTB, RASGRF1, PPARGC1A, RND2, YPEL2, SEC14L2, CORO6, LHFPL1, HCN2, ESRRA, ZNF76, SHANK1, PLS1, CDK6

Column: 41467_2021_21725_MOESM11_ESM.xlsx-Extended_data_table_9_regulons-ETV5_extended
Caption: for example, the known fate determining regulons driven by SHOX2, RUNX1, and FOXP2 in mouse**9**  Supplementary Data 9
Genes (10): SPRED1, PTGIR, JUP, RAPGEF4, PDE2A, FRMD4A, MAP4K2, TTPAL, CFLAR, ARK2C

Column: 41467_2021_21725_MOESM11_ESM.xlsx-Extended_data_table_9_regulons-FOS_extended
Caption: for example, the known fate determining regulons driven by SHOX2, RUNX1, and FOXP2 in mouse**9**  Supplementary Data 9
Genes (116): TOR1AIP1, DUSP1, PLXNB2, CALD1, CD81, CMTM5, MAFF, ID3, EGR1, PPP1R9A, MMD2, SOCS6, C1orf74, NKAIN4, JUNB, VIM, IDH2, RAB5A, SLC22A17, APOE, CDC42EP3, ANGPT2, PDLIM4, PLP1, HSPA1A, FOSB, CCND2, PGF, PHGDH, SOX2, NR2F2, HSPG2, SMPD2, PPP1R15A, ATP1B2, GPM6B, KLF4, FJX1, CITED2, EGFL8, NDRG1, ABHD4, PLEKHA4, TSPAN6, TLCD1, COL5A3, SERPINE2, RGS12, BRPF1, PELI3, SLC35E4, CSRNP1, LAMA4, NR4A1, HS3ST1, NID1, COL16A1, ISG15, MYL9, PLPP3, PPP1R14C, PAQR6, SERPINH1, VWA1, ACSBG1, NINL, ATF1, MYO6, CLP1, SPACA6, MATN4, PHKA2, TTYH1, HES1, PDPN, GPRASP2, TIMP3, CRYAB, IER2, SERTAD1, SEMA3B, LAMB1, ZBED3, RDH5, LPAR1, HEY2, FOS, NHERF1, MPZ, CHD7, RGCC, NPAS4, PBXIP1, PRSS35, JUN, DBP, GPR37L1, RCN3, LGI4, ZFP36, GSN, PLXDC2, NCBP3, EMP2, LRRTM1, ZFP36L1, EFEMP2, SOX10, LLGL1, PLEKHB1, ATP1A2, RBM4B, SPARC, RARRES2, FBLN5, MBOAT2

Column: 41467_2021_21725_MOESM11_ESM.xlsx-Extended_data_table_9_regulons-FOSB_extended
Caption: for example, the known fate determining regulons driven by SHOX2, RUNX1, and FOXP2 in mouse**9**  Supplementary Data 9
Genes (9): VEGFA, EGR1, CSRNP1, FOSB, ZFP36L1, ATP8B2, LMTK2, SYNDIG1L, DUSP10

Column: 41467_2021_21725_MOESM11_ESM.xlsx-Extended_data_table_9_regulons-FOXN3_extended
Caption: for example, the known fate determining regulons driven by SHOX2, RUNX1, and FOXP2 in mouse**9**  Supplementary Data 9
Genes (16): ABCA6, SOX12, ACVR1, NHS, SYNPO2, RNF141, PPM1D, ISLR2, CELF3, ARID5B, FOXN3, SETBP1, LNX1, DENND5B, FURIN, KANSL1L

Column: 41467_2021_21725_MOESM11_ESM.xlsx-Extended_data_table_9_regulons-HOXB5_extended
Caption: for example, the known fate determining regulons driven by SHOX2, RUNX1, and FOXP2 in mouse**9**  Supplementary Data 9
Genes (30): TMEM117, PDE11A, MSI2, CCDC141, SLC46A1, ZER1, PDE7A, KCNMA1, RNF182, KCNIP1, KCNAB1, DUSP6, TSPAN12, HOXB5, CDK5RAP2, RUNX2, PSKH1, TM7SF2, SH3BGRL2, FAM169A, LYPD6B, SSR3, PAX2, PRMT8, HOXB2, ST8SIA3, SPOCK3, NEO1, GRIK1, ABCA1

Column: 41467_2021_21725_MOESM11_ESM.xlsx-Extended_data_table_9_regulons-HOXB8_extended
Caption: for example, the known fate determining regulons driven by SHOX2, RUNX1, and FOXP2 in mouse**9**  Supplementary Data 9
Genes (22): IGFBP3, SORCS3, AGL, SCRT1, HAPLN1, TBX2, KCNQ4, CAMKK1, KAZALD1, HOXB7, VWC2, MAF, SLCO5A1, SHANK1, DLG2, RGS6, DCLK2, UNC5C, HOXB8, NPAS4, RBMS2, LYPD6

Column: 41467_2021_21725_MOESM11_ESM.xlsx-Extended_data_table_9_regulons-HOXD1_extended
Caption: for example, the known fate determining regulons driven by SHOX2, RUNX1, and FOXP2 in mouse**9**  Supplementary Data 9
Genes (7): VWC2L, NR6A1, KLHDC8A, FOXJ1, NR2F1, EPHB6, HNMT

Column: 41467_2021_21725_MOESM11_ESM.xlsx-Extended_data_table_9_regulons-JUN_extended
Caption: for example, the known fate determining regulons driven by SHOX2, RUNX1, and FOXP2 in mouse**9**  Supplementary Data 9
Genes (91): KCNN4, IRX6, APOLD1, PRMT5, LRRC20, EGR1, ITGB8, PPP1R14C, SERTAD1, PPM1D, ABHD4, SLC1A5, ILDR2, SMG9, OBSCN, ABAT, SEMA3B, NUP133, SLC10A6, MPZ, SST, TTC39A, PTAFR, ABCB6, TXNRD3, LAMB2, SIN3A, KIAA1217, GPM6B, PTPN13, SMAD1, SLC12A4, RAB40B, IER2, PLEKHA4, TOB1, LARP6, ZFP36, TCP11L2, FOSB, PCCB, PAF1, KLF4, SREBF1, PTN, PLCD1, ATF3, F11R, VIM, FOS, DTX2, EGR4, CD63, TIMP3, ICA1, GSN, ID3, POPDC1, YJU2B, BBS7, SH3PXD2B, DUSP1, LPAR1, GADD45B, JUNB, NDP, IDH2, ZCCHC24, MAPK13, SLC7A6, RMDN3, COL3A1, STARD3, NOG, CTSO, PACSIN3, CCNL1, GADD45G, SDC2, NDE1, CLP1, COL18A1, JUN, CADM4, CTNNAL1, HAUS7, SLC2A1, CHRNA6, HTR1F, ST3GAL4, NOTCH1

Column: 41467_2021_21725_MOESM11_ESM.xlsx-Extended_data_table_9_regulons-JUNB_extended
Caption: for example, the known fate determining regulons driven by SHOX2, RUNX1, and FOXP2 in mouse**9**  Supplementary Data 9
Genes (72): MAFF, ABHD4, CSRNP1, JUN, KCNN4, SPARC, ZC3H10, SLC2A1, LAMC1, GPM6B, DHH, RAB40B, P3H1, CBX4, NR4A1, FBLN2, EPAS1, MPZ, TJAP1, METRN, NOTCH1, FOS, GSN, SYNJ2, DMD, SERTAD1, SDC2, CCND2, TCP11L2, ATF3, DENND2A, SEMA3B, NUP133, IRF1, CTNNAL1, PDLIM4, ZFP36, GAS7, IGFBP4, FOSB, PPP1R14C, RAMP2, COL1A1, IDH2, OAF, GADD45B, VIM, DUSP1, ARL5B, PTPN13, FRAT2, PPP1R15A, RGCC, CADM4, PLEKHA4, INSC, COL16A1, EVA1B, COL1A2, EGR1, JUNB, NDRG1, NR4A2, TPP1, METRNL, ZFP36L1, PRSS35, DAAM2, HYAL1, RHBDF1, ST3GAL4, CALD1

Column: 41467_2021_21725_MOESM11_ESM.xlsx-Extended_data_table_9_regulons-MAFG_extended
Caption: for example, the known fate determining regulons driven by SHOX2, RUNX1, and FOXP2 in mouse**9**  Supplementary Data 9
Genes (6): USP22, SHISA7, GPBP1, KDM6B, ELOVL5, SBF1

Column: 41467_2021_21725_MOESM11_ESM.xlsx-Extended_data_table_9_regulons-MAX_extended
Caption: for example, the known fate determining regulons driven by SHOX2, RUNX1, and FOXP2 in mouse**9**  Supplementary Data 9
Genes (15): DGKE, ZNF239, CDC42EP4, TMCO6, TKFC, MAX, FAM107B, HS2ST1, TRMO, ZNF566, RASL11B, OTUB2, DCLRE1B, KMT2D, FAM114A1

Column: 41467_2021_21725_MOESM11_ESM.xlsx-Extended_data_table_9_regulons-MAZ_extended
Caption: for example, the known fate determining regulons driven by SHOX2, RUNX1, and FOXP2 in mouse**9**  Supplementary Data 9
Genes (41): SPEN, INAFM1, KAT2B, KREMEN1, PLEKHH3, NELL2, CFAP69, PLTP, QPCTL, HIP1, MAZ, RPTOR, SLC8A2, IGSF9, RALGAPA2, SOX10, DENND5B, RNF145, PPP1R12B, GNB3, USPL1, SLC35F2, CPEB3, SP2, EML3, SCYL3, ID1, C2CD2L, CHAF1A, SMUG1, PRSS23, SHD, ASXL1, PAFAH2, ZNF205, TAGAP, FBXO42, B4GALT2, GABRB3, PRR12, CAMSAP3

Column: 41467_2021_21725_MOESM11_ESM.xlsx-Extended_data_table_9_regulons-NFE2L1_extended
Caption: for example, the known fate determining regulons driven by SHOX2, RUNX1, and FOXP2 in mouse**9**  Supplementary Data 9
Genes (63): NRG1, RAB11FIP3, AP2B1, ELOVL5, CADM2, EPB41L3, ZNF266, ABR, NDRG4, FBXO34, CORO2B, CEBPB, MAP3K14, PPP1R12C, CMTR1, DENND5A, PDE7A, YWHAZ, JADE1, BSDC1, TNFRSF21, NBR1, ARHGEF12, LENG8, PAN2, DVL1, MPP2, UBE4A, LDAH, PPM1A, UBE2O, DENND4B, MAP1B, FBXO42, RAB6B, MFN2, SPAG9, SYNGR1, STIM2, ELL2, PPP2R5C, SCAMP5, MEF2D, ARHGEF7, FAM167A, SYT11, UBQLN1, CRTAC1, MYH10, MAPRE2, ADAR, CLCN5, PURB, PDXK, SYP, LCP1, DENND4A, CERK, IRGQ, HID1, CD2AP, YWHAG, NCDN

Column: 41467_2021_21725_MOESM11_ESM.xlsx-Extended_data_table_9_regulons-NPDC1_extended
Caption: for example, the known fate determining regulons driven by SHOX2, RUNX1, and FOXP2 in mouse**9**  Supplementary Data 9
Genes (125): TRMT61A, KLC1, ZSWIM7, DNTTIP1, LARP4B, YY1, IGSF8, RAB3A, VRK1, CEP120, PNRC1, GLYR1, TPT1, TPM4, RABL6, POLR1H, ORMDL3, RAB6A, PRR7, HMGN1, PMVK, ATP1B3, BYSL, SYN1, BNIP3L, DESI2, RALGDS, CLCN4, TAF10, MAFG, MLLT10, FBXL16, PPM1B, KIF1A, RING1, CSNK1E, NELFE, CDC5L, ELOVL6, SSR4, STARD3NL, KCTD8, THOC1, GOLPH3, ZNF706, ACBD4, TUBB2A, PRR5, FYN, APTX, TMUB2, ACD, OTUD6B, SUV39H2, UAP1, CLK4, HDAC4, PCBP4, PTRH1, FBXW7, KLF13, LYSMD3, RNF7, CLASP2, GNB2, ZFAND5, TXN2, VAPB, CCDC68, STX4, TBC1D7, PRKAG2, AZIN1, LMBR1, OSBPL9, CCT4, SYNGR3, TMEM147, VAMP3, PPP2CA, NAMPT, TUBB2B, ARF5, JOSD2, CTNNA1, ZBTB48, CTU2, COBL, PHIP, ZNF410, GUK1, PPIG, MRRF, MLF2, HSP90AB1, YWHAH, CHIC2, DCAF12, GNB4, SSNA1, AIG1, NEK1, WBP1L, RPS6KB2, NCALD, GRIK4, UQCRFS1, EIF1, HMGB3, RIC8B, CCDC124, CRELD1, UBALD1, COX18, ZMYND19, ISL2, DGCR6, VPS4B, CSNK1D, CORO2B, MED20, NUDT18, MBNL2, PPFIBP1, TMEM120B

Column: 41467_2021_21725_MOESM11_ESM.xlsx-Extended_data_table_9_regulons-NR4A1_extended
Caption: for example, the known fate determining regulons driven by SHOX2, RUNX1, and FOXP2 in mouse**9**  Supplementary Data 9
Genes (17): RHBDF1, NR4A1, SOX10, PDLIM4, FBLN2, VWA1, FXYD1, PRSS35, EPAS1, PDE4B, ZNF777, GPR176, BGN, PMEPA1, MXRA8, ATP1A2, FMO1

Column: 41467_2021_21725_MOESM11_ESM.xlsx-Extended_data_table_9_regulons-PBX1_extended
Caption: for example, the known fate determining regulons driven by SHOX2, RUNX1, and FOXP2 in mouse**9**  Supplementary Data 9
Genes (16): ENPP5, CNR1, PBX1, TENM2, LINGO2, NFIA, MDGA1, CIT, FSTL5, CRTAC1, NDRG3, ARHGEF9, MYH10, SALL2, RBMS2, CCDC80

Column: 41467_2021_21725_MOESM11_ESM.xlsx-Extended_data_table_9_regulons-POU4F1_extended
Caption: for example, the known fate determining regulons driven by SHOX2, RUNX1, and FOXP2 in mouse**9**  Supplementary Data 9
Genes (101): DGKK, ZFHX3, SLIT1, SMUG1, RAPH1, RAP2A, TMEM266, ZNF629, GRAMD1B, HIC2, OLFM1, DEFB136, CDH10, PTPRO, RASA1, MTMR11, FAM135A, PRUNE2, SETD1B, HOXA5, ONECUT2, RPH3A, PPTC7, ADAR, STX11, KCND3, EFNB2, KITLG, HIVEP2, RAP1GAP, SEMA3E, TCERG1L, LRFN5, AHNAK2, ASXL3, FIGN, TPBGL, PLEKHM1, SGMS2, DRGX, PBX3, ELMO1, SPRED2, TRIB2, TMEM132E, SOX11, AHCYL1, LMTK1, ISLR2, PPM1E, MYO1D, SLC1A2, LINGO1, FGF12, UBASH3B, OSBPL1A, NIPAL3, GRIP1, GFOD1, ARHGEF7, CDC42BPA, SLC17A6, CDIN1, PDE4D, AP1S2, ABTB2, RIMS1, TMEFF1, MAML2, MKX, KIRREL3, CCDC122, RTN4RL1, KIF5C, LMO1, BDP1, BICD1, CPLX1, POU4F2, ZNF385B, UNC5A, PURG, HIVEP1, CDH9, TMEM200A, GAL3ST1, SNTB2, SORBS2, CDC42EP3, PXN, ZNF804A, PTPN3, AK5, GABRA3, KCNB1, RAB9B, LUZP1, CA10, STAC2, NACC2, ABLIM3

Column: 41467_2021_21725_MOESM11_ESM.xlsx-Extended_data_table_9_regulons-POU4F3_extended
Caption: for example, the known fate determining regulons driven by SHOX2, RUNX1, and FOXP2 in mouse**9**  Supplementary Data 9
Genes (52): PIP5K1B, RAB8B, KCNC4, PLCE1, SYT16, LEMD1, GNG8, ORAI2, C1QTNF1, USP6NL, MAP2, EFNA3, STEAP3, NFIB, COL25A1, MBNL1, CD2AP, CPT1A, BCL11A, LRRC4C, ZEB2, PDE1A, CABP7, DAGLA, SAMD11, NRP2, CREB5, MYO1B, CTBP2, SLC8A2, SYTL3, SYNPO, STX11, CTNND2, EPB41L3, LY75-CD302, EBF2, CALN1, CNIH3, SDCCAG8, BCL11B, CACNA1E, PAQR8, TMEM200C, POU4F3, NFIX, SH3D19, GPSM2, EMB, BRINP1, DCUN1D4, EBF4

Column: 41467_2021_21725_MOESM11_ESM.xlsx-Extended_data_table_9_regulons-SHOX2_extended
Caption: for example, the known fate determining regulons driven by SHOX2, RUNX1, and FOXP2 in mouse**9**  Supplementary Data 9
Genes (14): SHOX2, CDK6, SCRT1, SULF2, RBMS2, SATB1, MDGA1, INPPL1, SLIT2, ASPNAT, HOXB8, KCTD1, SLC4A2, RASSF8
